Paper: PMC10579418
Gene lists read by software from the paper's tables and supplementary files (Rummagene). Names were converted to human gene symbols, whatever the organism studied; row order is not kept.

Column: 41598_2023_Article_43036.nxml--Gene
Caption: Our study workflow is depicted in Fig. **1**  The general information about the DRGsSLC7A11SLC3A2FLNAFLNBMYH9MYH10TLN1ACTBDBN1NDUFS1NDUFA11NUBPLLRPPRCGYS1OXSMRPN1NCKAP1WASF2ABI2BRK1
Genes (20): ABI2 ACTB BRK1 DBN1 FLNA FLNB GYS1 LRPPRC MYH10 MYH9 NCKAP1 NDUFA11 NDUFS1 NUBPL OXSM RPN1 SLC3A2 SLC7A11 TLN1 WASF2

Column: 41598_2023_43036_MOESM2_ESM.docx-0-DEGs
Caption: Following the identification of 223 DEGs between cluster B and cluster A/C/D (Table **S1**)  Supplementary Table S1
Genes (218): ABCC8 ABHD17C ACSL5 ADAM9 ADAMTS12 AGR2 AGR3 AHNAK2 ANLN ANO1 ANXA10 ANXA2 ANXA3 APLP1 APOH AREG ARL14 ASAP2 B3GNT3 B3GNT6 B3GNT7 BCAS1 BEX1 BEX2 CA12 CA9 CALB2 CAPN8 CAPN9 CCL19 CD109 CD55 CDA CDH3 CDHR2 CEACAM5 CEACAM6 CEMIP CHGA CHGB CLDN18 CLIC3 COL10A1 COL11A1 COL12A1 COL17A1 COL1A1 COL1A2 COL3A1 COL5A1 COL5A2 COL7A1 CRABP2 CST6 CTSE CXCL5 CYP2S1 DHRS9 DKK1 DSG3 ECM1 EGLN3 EPHA2 EPS8L1 EPS8L3 EREG ERN2 EVPL F3 FA2H FAT1 FBLL1 FDCSP FER1L6 FERMT1 FGFBP1 FLNB FN1 FOXL1 FUT3 GALNT5 GJB2 GJB3 GJB4 GPRC5A HK2 HKDC1 IGF2BP3 IL1RN INPP4B ITGA2 ITGB4 ITGB6 ITPR3 KCNK3 KCNN4 KLF5 KLK10 KLK6 KLK7 KRT16 KRT17 KRT19 KRT6A KRT7 LAMA3 LAMB3 LAMC2 LCN2 LEMD1 LGALS3 LGALS4 LIPH LMO7 LY6D MAL2 MALL MET MMP1 MMP11 MMP14 MMP7 MROH6 MSLN MST1R MUC1 MUC16 MUC17 MUC4 MUC5AC MUC5B MXRA5 MYEOV MYOF NKX2-2 NMU NT5E NTSR1 PADI1 PCDH7 PCSK1N PCSK2 PDZK1IP1 PHLDA2 PITX1 PLAT PLAU PLEC PLEK2 PLS1 POF1B POSTN PPARG PPY PROM2 PRSS8 PSCA PTGES PTK6 PTPRR REG4 RTN1 RUNDC3A S100A11 S100A14 S100A16 S100A2 S100A6 S100P SACK1A SCEL SCG3 SCG5 SCGN SCNN1A SDR16C5 SEMA7A SERINC2 SERPINB5 SFN SFRP2 SFTA2 SLC2A1 SLC6A20 SLC7A11 SOX21 SPDEF SPRR1A SPRR1B SPRR3 ST6GALNAC1 STYK1 SULF1 TACSTD2 TCN1 TFF1 TFF2 TGFA TGFBI THBS2 TM4SF1 TMC5 TMC7 TMPRSS4 TNFRSF21 TNFRSF6B TNNT1 TNS4 TRIM29 TSPAN1 TSPAN7 TSPAN8 UGT1A10 VILL VSIG1 VSIG2 WNT7A XDH
